Paper: PMC11912382
Gene lists read by software from the paper's tables and supplementary files (Rummagene). Names were converted to human gene symbols, whatever the organism studied; row order is not kept.

Column: pnas.2421155122.sd01.xlsx-Sheet2-Gene_Names
Genes (1323): AARS1, ABCE1, ABCF1, ABCF2, ABLIM3, ABR, ACAA2, ACADM, ACADVL, ACAT1, ACBD3, ACIN1, ACLY, ACO1, ACO2, ACOT9, ACSL3, ACSL4, ACTC1, ACTL6A, ACTN1, ACTN4, ACTR10, ACTR1A, ACTR2, ACTR3, ACTR8, ADAR, ADD1, ADD3, ADK, AEBP1, AGRN, AHCTF1, AHCY, AHNAK, AHNAK2, AHSA1, AIMP2, AK1, AKR1B1, ALDH18A1, ALDH1L2, ALDH9A1, ALDOA, ALYREF, AMPD2, ANGPTL4, ANLN, ANP32B, ANXA1, ANXA11, ANXA5, ANXA6, AP1G1, AP2A1, AP2A2, AP2B1, AP2M1, AP2S1, AP3B1, AP3D1, AP3M1, AP3S1, APEX1, APOD, APOL2, APRT, ARCN1, ARF4, ARF6, ARFGAP1, ARGLU1, ARHGAP1, ARHGAP10, ARHGDIA, ARHGEF1, ARID5B, ARL1, ARL3, ARL6IP4, ARL8B, ARPC1A, ARPC1B, ARPC2, ARPC3, ARPC4, ARPC5, ASCC3, ASNS, ASPH, ASS1, ATAD3A, ATF2, ATIC, ATL3, ATP13A1, ATP2A2, ATP2B4, ATP5F1A, ATP5F1B, ATP5F1C, ATP5F1D, ATP5MG, ATP5PO, ATP6V1A, ATR, ATRX, ATXN10, ATXN2L, AZGP1, BAG2, BAG3, BAG6, BANF1, BASP1, BAZ1A, BAZ1B, BAZ2A, BAZ2B, BCLAF1, BLVRB, BNC2, BOD1L1, BOP1, BRIX1, BTF3, BUB3, BUD31, BZW1, BZW2, C1QBP, C3, CACYBP, CAD, CALD1, CALM1, CALR, CALU, CAMK2D, CAND1, CANX, CAP1, CAPG, CAPN1, CAPN2, CAPNS1, CAPRIN1, CAPZA1, CAPZB, CARHSP1, CAV1, CAVIN1, CAVIN2, CAVIN3, CBR1, CBX3, CBX5, CBX8, CCAR2, CCDC6, CCDC86, CCDC93, CCND1, CCT2, CCT3, CCT4, CCT5, CCT6A, CCT7, CCT8, CD44, CDC42, CDC5L, CDYL2, CELSR3, CEMIP, CENPB, CENPC, CENPF, CENPI, CENPL, CFL1, CFL2, CGAS, CHAF1A, CHAF1B, CHCHD3, CHD1, CHD1L, CHD4, CHMP1A, CHMP3, CHMP4B, CHTOP, CILP, CIRBP, CKAP2, CKAP4, CKAP5, CKB, CLIC1, CLIC4, CLPTM1, CLTC, CLU, CMPK1, CNN1, CNN2, CNN3, CNOT12, CNP, COL12A1, COL16A1, COL18A1, COL1A1, COL1A2, COL4A1, COL4A2, COL5A1, COL5A2, COL6A1, COL6A2, COL6A3, COMT, COPA, COPB1, COPB2, COPG1, COPS4, CORO1B, CORO1C, COTL1, COX7A2, COXFA4, CP, CPNE1, CPNE3, CPSF6, CREB3L1, CRYAB, CS, CSDE1, CSE1L, CSNK2A2, CSRP1, CSRP2, CTNNA1, CTNNB1, CTNND1, CTPS1, CTSD, CTTN, CTTNBP2NL, CUL3, CYB5R1, CYB5R3, DAB2, DAP3, DARS1, DBN1, DBNL, DBP, DBT, DCD, DCPH1, DCTN1, DCTN2, DDOST, DDX1, DDX10, DDX17, DDX18, DDX21, DDX23, DDX24, DDX27, DDX39B, DDX3X, DDX3Y, DDX46, DDX47, DDX5, DDX50, DDX52, DDX54, DDX56, DDX6, DEK, DGKA, DHX15, DHX29, DHX37, DHX9, DKC1, DLST, DNAJA1, DNAJA2, DNAJB1, DNAJB6, DNAJC13, DNM1L, DNM2, DNTTIP2, DOCK7, DPM1, DPY30, DPYSL2, DPYSL3, DSC1, DSG1, DSP, DST, DSTN, DTYMK, DUSP3, DYNC1H1, DYNC1I2, DYNC1LI1, DYNC1LI2, DYNLT1, ECHS1, ECM1, EDC4, EEF1B2, EEF1D, EEF1E1, EEF1G, EEF2, EFTUD2, EHD1, EHD2, EIF1, EIF2AK2, EIF2AK4, EIF2B3, EIF2S1, EIF2S2, EIF3A, EIF3B, EIF3D, EIF3E, EIF3F, EIF3G, EIF3I, EIF3L, EIF4A1, EIF4A2, EIF4A3, EIF4G1, EIF4G2, EIF4G3, EIF4H, EIF5, EIF5A, EIF5B, EIF6, ELAVL1, ELMO2, ELOA, ELOC, ELOVL1, EMD, EMILIN1, ENO1, EPB41L2, EPB41L3, EPHA2, EPRS1, ERBIN, ERGIC1, ERH, ERLIN2, ERP44, ESD, ESYT1, ETF1, ETFA, ETFB, EWSR1, EXOC1, EXOC3, EXOC5, EXOC8, F13A1, FABP5, FADD, FAF2, FAM111A, FAM114A1, FAM120A, FARP1, FARSA, FARSB, FASN, FAT1, FAU, FBL, FBLL1, FBN1, FBN2, FBXW11, FDXR, FEN1, FERMT2, FGF2, FGL2, FH, FHL2, FKBP10, FKBP3, FKBP4, FLII, FLNA, FLNB, FLNC, FN1, FOSB, FOSL1, FRYL, FSCN1, FTSJ3, FUBP1, FUBP3, FUS, FXR1, G3BP1, G3BP2, G6PD, GALK1, GANAB, GAPDH, GAR1, GART, GATAD2A, GATAD2B, GBE1, GBF1, GCN1, GDI2, GEMIN4, GEMIN5, GET3, GFM1, GFPT1, GIPC1, GJA1, GLRX3, GLS, GMPPA, GMPPB, GNAI2, GNAS, GNB1, GNL2, GOLGA2, GOLGA4, GOT2, GPC1, GPC6, GPI, GPS1, GPX8, GRHPR, GRSF1, GRWD1, GSN, GSTM2, GSTM3, GSTO1, GSTP1, GTF2E2, GTF2I, GTPBP4, GULP1, GYS1, H1-0, H1-2, H1-4, H1-5, H2BC14, H3-3A, H3-7, H3C15, H4C1, HADHA, HADHB, HBA1, HDAC2, HDLBP, HEATR1, HELZ2, HERC4, HINT1, HINT2, HK1, HLA-C, HMG20A, HMGA1, HMGA2, HMGB1, HMGB2, HMGN3, HNRNPA0, HNRNPA2B1, HNRNPA3, HNRNPAB, HNRNPD, HNRNPDL, HNRNPF, HNRNPH1, HNRNPH2, HNRNPH3, HNRNPK, HNRNPL, HNRNPM, HNRNPR, HNRNPU, HNRNPUL1, HNRNPUL2, HP1BP3, HSD17B10, HSD17B12, HSD17B4, HSDL2, HSP90AA1, HSP90AB1, HSP90B1, HSPA2, HSPA4, HSPA5, HSPA8, HSPA9, HSPB1, HSPB6, HSPD1, HSPE1, HSPG2, HSPH1, HYOU1, IARS1, IDH1, IDH2, IDH3A, IFI16, IFIT1, IFIT2, IFIT3, IGF2BP1, IGF2BP2, IGF2BP3, IGFBP5, ILF2, ILF3, ILK, IMMT, IMPDH2, INO80, IPO11, IPO4, IPO5, IPO7, IQGAP1, IQGAP3, IRS1, ISG15, ITGB1, JUN, JUNB, JUND, JUP, KANK2, KARS1, KHDRBS1, KHDRBS3, KHSRP, KIF14, KIF22, KIF23, KIF3B, KIF4A, KIF5B, KLC1, KLC2, KMT2C, KMT2D, KPNA2, KPNA3, KPNA4, KPNB1, KRT18, KTN1, LAMB1, LARP1, LARS1, LAS1L, LASP1, LCOR, LDHA, LDHB, LETM1, LGALS1, LGALS3, LGALS7, LIG3, LIMA1, LMAN1, LMNA, LMNB1, LMNB2, LMO7, LOXL2, LRPPRC, LRRC17, LRRC47, LRRC59, LRRFIP1, LTBP1, LUC7L2, LUC7L3, MACF1, MACROH2A1, MACROH2A2, MAFG, MAGT1, MAMDC2, MAP1A, MAP1B, MAP1LC3A, MAP2K1, MAP2K2, MAP4, MAP7D1, MAPK1, MAPK14, MAPK3, MAPRE2, MARCKS, MAT2A, MATR3, MBD1, MBD2, MBD3, MBOAT7, MCM4, MCM5, MCM6, MCTS1, MDC1, MDH2, MEAK7, MECP2, METAP2, MGA, MICAL1, MKI67, MMS19, MOGS, MPHOSPH10, MPHOSPH8, MPRIP, MRPL14, MRPL16, MRPL34, MRPL39, MRPL40, MRPL46, MRPL47, MRPL49, MRPL55, MRPL9, MRPS21, MRPS34, MRTO4, MSH6, MSN, MT-CO2, MTA1, MTA2, MTA3, MTCH2, MTDH, MTHFD1, MTHFD1L, MVP, MX1, MXRA5, MYBBP1A, MYD88, MYH10, MYH14, MYH6, MYH9, MYL6, MYL9, MYLK, MYO1B, MYO1C, MYO1E, MYO5A, MYO6, MYOF, NAA15, NACA, NAGK, NAMPT, NAP1L1, NAP1L4, NARS1, NAT1, NAT10, NBAS, NCKAP1, NDUFA10, NDUFA9, NDUFAB1, NDUFS1, NEDD8, NEK7, NEMF, NES, NFAT5, NFIC, NFIL3, NFRKB, NIBAN2, NNMT, NOL11, NOL7, NOLC1, NONO, NOP2, NOP56, NOP58, NPEPPS, NPM1, NQO1, NR2C2, NSA2, NSF, NSUN2, NT5E, NTMT1, NUCLEOLIN, NUDC, NUDT21, NUMA1, NUMB, NUP133, NUP153, NUP155, NUP160, NUP205, NUP54, NUP85, NUP93, NXF1, NXN, OASL, OAT, OGDH, OLA1, ORM1, OTUB1, OXSR1, P3H1, P4HA1, P4HA2, P4HB, PA2G4, PABPC1, PABPC4, PAICS, PALLD, PALM2AKAP2, PAPSS2, PARP1, PARP2, PARVA, PC, PCBP1, PCBP2, PCK2, PCNA, PDCD11, PDCD6IP, PDIA3, PDIA4, PDIA5, PDIA6, PDLIM1, PDLIM5, PDLIM7, PDS5B, PDXK, PEA15, PELO, PELP1, PES1, PEX14, PFKL, PFKM, PFKP, PFN1, PGAM1, PGD, PGK1, PGM1, PGRMC1, PHB1, PHB2, PHF2, PHGDH, PHIP, PICALM, PIK3C3, PIP, PITRM1, PKM, PKP1, PLCB4, PLEC, PLOD1, PLOD2, PLOD3, PLS3, PMPCA, PMVK, PNN, PNPLA6, POFUT1, POGZ, POLR1C, POLR2A, POLR2B, POLR2H, PON2, POR, PPAN, PPFIBP1, PPIA, PPIB, PPP1CA, PPP1R10, PPP1R12A, PPP1R12C, PPP2R1A, PPP6R3, PRC1, PRDX1, PRDX2, PRDX3, PRDX5, PRDX6, PREP, PRKAR1A, PRKAR2A, PRKCA, PRKCSH, PRKDC, PRKG1, PRMT1, PRP4K, PRPF19, PRPF3, PRPF31, PRPF6, PRPF8, PRR12, PRRC2C, PRSS23, PSAT1, PSIP1, PSMA1, PSMA2, PSMA5, PSMC1, PSMC2, PSMC3, PSMC4, PSMC5, PSMC6, PSMD1, PSMD11, PSMD12, PSMD13, PSMD14, PSMD2, PSMD3, PSMD4, PSMD5, PSMD7, PSMD8, PTBP1, PTGES2, PTGES3, PTPN1, PTPN9, PTRH2, PUF60, PUM3, PURB, PXDN, PYCR2, PYGB, PYGL, RAB10, RAB11FIP5, RAB13, RAB14, RAB18, RAB1A, RAB1B, RAB21, RAB23, RAB2A, RAB34, RAB3B, RAB43, RAB5B, RAB5C, RAB6C, RAB7A, RABGAP1, RACGAP1, RACK1, RAD21, RAD23B, RAI14, RALA, RALB, RALY, RAN, RANBP1, RANBP2, RANGAP1, RAP1GDS1, RARS1, RBBP4, RBBP5, RBM14, RBM19, RBM28, RBM34, RBM39, RBM4, RBPJ, RCN1, RCN3, RDH11, RDX, RECQL, RELA, RFC1, RFTN1, RIN1, RINT1, RNF6, RNH1, RNPS1, ROCK2, RP9, RPA1, RPA2, RPF2, RPL10, RPL10A, RPL11, RPL12, RPL13, RPL14, RPL15, RPL17, RPL18, RPL18A, RPL19, RPL21, RPL22, RPL22L1, RPL23, RPL23A, RPL24, RPL27, RPL27A, RPL28, RPL29, RPL3, RPL30, RPL31, RPL32, RPL34, RPL35, RPL35A, RPL36, RPL36A, RPL36AL, RPL37A, RPL38, RPL4, RPL5, RPL6, RPL7, RPL7A, RPL7L1, RPL8, RPL9, RPLP2, RPN1, RPN2, RPS11, RPS12, RPS13, RPS14, RPS15, RPS15A, RPS16, RPS17, RPS18, RPS19, RPS2, RPS20, RPS23, RPS24, RPS25, RPS27, RPS27L, RPS28, RPS29, RPS3, RPS3A, RPS4X, RPS4Y1, RPS5, RPS6, RPS6KA3, RPS7, RPS8, RPS9, RPSA, RRAS, RRAS2, RRBP1, RRM1, RRP1, RRP12, RRP1B, RRP8, RRP9, RRS1, RSF1, RSL1D1, RSU1, RTCB, RTN4, RTRAF, RUVBL1, RUVBL2, S100A10, S100A11, S100A6, S100A8, SAP18, SAR1A, SAR1B, SBDS, SCRN1, SDC2, SDC4, SDHB, SEC13, SEC22B, SEC23A, SEC24A, SEC24D, SEC31A, SEC61G, SEMA3C, SERBP1, SERPINE1, SERPINH1, SF3A1, SF3A3, SF3B1, SF3B2, SFPQ, SFXN1, SHMT2, SKIC2, SKIC3, SKIC8, SLC25A1, SLC25A3, SLC25A5, SLTM, SMARCA1, SMARCA5, SMC1A, SMC3, SMN1, SMTN, SMURF2, SND1, SNRNP200, SNRNP40, SNRNP70, SNRPA1, SNRPD1, SNRPD2, SNRPD3, SNTB2, SNU13, SNW1, SNX18, SNX3, SNX6, SNX9, SON, SP100, SP110, SPATS2, SPATS2L, SPTAN1, SPTBN1, SQOR, SQSTM1, SRBD1, SRC, SRCAP, SREK1, SREK1IP1, SRM, SRP68, SRP72, SRPRA, SRPRB, SRRM1, SRRM2, SRRT, SRSF1, SRSF10, SRSF11, SRSF2, SRSF3, SRSF7, SRSF9, SSB, SSR4, SSRP1, STAG2, STAM, STAT1, STAU1, STIP1, STK10, STK3, STOM, STRAP, STT3A, STT3B, SUB1, SUCLA2, SUCLG1, SUCLG2, SUGT1, SUN1, SUN2, SUPT16H, SUPT5H, SURF4, SYNCRIP, SYNE2, TAGLN, TAGLN2, TAMM41, TAOK1, TAP1, TARBP1, TARDBP, TARS1, TBCB, TBX2, TCF20, TCP1, TERF2, TEX10, TFG, TFRC, TGFBI, TGM2, TGM3, THBS1, THSD4, TIMM44, TIMM50, TJP1, TKT, TLN1, TLN2, TMED9, TMEM214, TMOD3, TMPO, TMX1, TNC, TNPO1, TOMM22, TOMM70, TOP1, TOP2A, TOP2B, TOR4A, TP53BP1, TPD52L2, TPI1, TPM1, TPM3, TPM4, TPR, TPT1, TRA2B, TRIM28, TRIO, TRIOBP, TRIP12, TRNT1, TRPS1, TTF2, TTLL12, TTN, TTR, TUBA4A, TUBB, TUBB3, TUBB4B, TUBB6, TUFM, TXLNA, TXN, TXNDC5, U2AF1, U2AF2, U2SURP, UACA, UBA1, UBAP2L, UBE2F, UBE2L3, UBE2M, UBLCP1, UBR4, UBTF, UCHL1, UFL1, UGDH, UHRF1, UPF1, USO1, USP5, USP9X, UTP11, UTP14A, UTP15, UTP18, UTP20, UTP4, UTRN, VAPA, VARS1, VASP, VAT1, VCL, VCP, VDAC1, VDAC2, VDAC3, VEZF1, VIM, VPS18, VPS35, VPS4B, VWA1, WARS1, WASHC4, WDR1, WDR12, WDR36, WDR43, WDR46, WDR75, XPC, XPO1, XPO7, XRCC1, XRCC5, XRCC6, XRN1, YARS1, YBX1, YES1, YTHDF2, YWHAB, YWHAE, YWHAG, YWHAH, YWHAQ, YWHAZ, ZBTB10, ZBTB2, ZBTB38, ZBTB4, ZC2HC1B, ZC3H11A, ZC3HAV1, ZFHX3, ZNF148, ZNF207, ZNF280C, ZNF292, ZNF326, ZNF384, ZNF512B, ZNF638, ZYX
